Gene lists read by software from the paper's tables and supplementary files (Rummagene). Names were converted to human gene symbols, whatever the organism studied; row order is not kept.

Genes (14): CKAP5 DDX21 EIF5B KTN1 LARS1 LMNA MDC1 NUFIP2 NUMA1 PA2G4 PRRC2A PRRC2C RBMX TOP2A
Column: 13046_2023_2654_MOESM1_ESM.docx-3-Gene_names
Caption: from tissue specimens or culture cells with Trizol reagent (Invitrogen, USA) as previously reported [**1**]  Additional file 1: Supplementary Table 1. Primers for RT-qPCR. Supplementary Table 2. Sequences of shRNAs and siRNAs. Supplementary Table 3. Antibodies used in the study. Supplementary Table 4. Mass spectrometry of proteins pulled-down by LINC00240 in MGC80-3 cells

Paper: PMC10111703
